Source: Rummagene, which extracts columns of genes from supplementary tables. Genes are given as human symbols even where the study used another organism, and not in the table's order.

Genes (629): NR4A2 TNFRSF10A KLF7 CCDC68 SLC35G2 CREB5 MYBPH SLC9A7 BTG2 ITGB5 LIMS3 SVIL RRAD SMURF2 SMIM29 L1CAM OFD1 HACD4 ENTPD6 CFAP299 PLCD4 PRICKLE1 HBEGF CDC42SE1 NUP155 ADORA2B STK35 TRIM9 PXDN STK4 SLC25A22 TMBIM6 TCHH RABGAP1 DUSP5 P4HA2 AREG MAP2K3 CACNA1G ERN1 SERPINB7 SPHK1 C2orf81 RAB27B IL23A GCH1 SYNGR3 PRR15 EIF5A2 NDFIP2 ATP13A2 MICU3 CCL3L1 RUBCN ERO1A RASGRP3 ITGA2 PADI2 SCARF2 MIGA1 ELK3 MTHFD1L KLF4 KLRC2 OCLN VEGFC UBASH3B ADRA1B RGS14 B3GALT5 ROCK2 NDRG1 FBXO27 DCK CCDC50 EPCAM MAGI1 CTSS FOXL2NB SESN2 MAN1A1 BMP4 SOX4 PLAAT3 CHRNB1 MREG TENT4B KCNK1 PRDM8 KYNU EREG HECA SLC4A7 ZNF451 ARL14 IL31RA CHD1 WNT7A PLEKHA1 LRRN4 GOLGA7B ADM2 SLC4A5 TMEM87B CCNG1 PEG10 MOB1A CCND1 PI3 DUSP4 SMURF1 C12orf75 NPTX1 SPRY2 REPS2 DRAP1 MROH1 MYH15 ZEB2 FOXL1 RNF128 ETV5 CD55 SDC1 PIP4K2C OSBPL8 PARD6B TOP6BL SREK1IP1 ALDH1A3 ROBO4 SLC38A4 MCTP1 ZC3H10 ANTXR2 ST14 IRF6 N4BP3 MAP7 TMEM35B ZNF670 IGFBP2 SLC3A2 ZBTB21 SPP1 DUSP10 SPRY4 ODC1 AGO2 SQLE MTARC1 P2RX4 NEDD9 RHOD BSPRY CMC4 DDIT4 DCLK2 CEACAM6 RASSF10 LTBP1 GINM1 SEL1L3 ZNF85 NTSR1 IL24 DSC2 UACA XKR8 NEFL METTL25B SPTB HS3ST1 AHR ZNF567 ADM FOSL1 DDHD2 UBE3C FHL2 PRKAA1 CHAC1 AMIGO2 NFKB2 RTCA LAMB3 INA STC1 DDAH1 MOV10 HMGA1 NT5DC3 TRAF1 CCNE1 PAPPA AVEN MIMS1 PFKFB4 IFI44 BRCA2 MTF2 TNFRSF21 SPINT1 SPDEF CD109 PRSS22 TIPARP RASEF KLHL5 MAFG IFIH1 MYO5B CLDND1 TBC1D4 MAMDC2 ACVR2B JAG1 EEIG1 ASNS ARF6 EAF1 ST3GAL6 CDH1 FGF2 ACOXL NAV3 TNFRSF10D BMAL2 DHRS1 NT5E ABCB10 SEC61G RPIA COL13A1 MYO5C ANKEF1 GADD45A RBMS1 GALNT7 DPP7 MCM8 BIRC2 OSGIN2 TTC9 WFDC2 MME FAM47E HTR1B ZNF669 FAXDC2 CPEB2 SCML2 HOXB5 PTPRR PARM1 SCML1 PTGER4 FGF11 RAP2B DNER MAB21L4 TNFRSF1B NPAS2 SYNGR2 RAB39B DPM2 SLC38A2 MAP3K9 MOB1B CSF2 ELL2 KIF5C ZNF292 MCRIP1 CMTM4 SERPINB5 ZNF678 CNNM1 EPS8 C7orf57 CPNE7 FAM43A RBPMS2 STAMBPL1 HDAC9 SP6 ACTN2 SLC20A2 AP1S3 WASF2 HMGA2 CXCR4 IL7R DUSP6 SKIL CCNJ ARMCX1 JDP2 FLCN IFT81 COMMD2 CLDN16 ADAM17 LAMC2 AMOT CDCP1 MARVELD2 ERRFI1 IFIT2 LURAP1L MFGE8 RIGI PIM1 PDK1 BMF CBFB PON3 PSAT1 TTC19 CXCL16 ANKRD46 NLK GSN ARL4C AMPD3 AVL9 STMN3 MET TMEM170A VGLL4 ARID3A NEXN RHEBL1 USP36 PPFIA4 FUT4 HMGCS1 RAB3IP ANAPC16 IL6R WDR54 CAMSAP3 PIP4P2 MAPK13 C3orf52 OTUD6B RIT1 ITPR3 MKX CASTOR1 ARPC1B KRR1 PANX2 USP53 SIGIRR TIFA NABP1 FAM219B DTL RIMKLA EMB PLEKHA6 ZNF107 STRADB CCNB1IP1 CENPV CDKN1A FA2H TMEM45B ADAM19 HAS3 SCEL LOX PRMT2IP SERPINE2 SLC46A3 ZDHHC21 ARHGAP24 WFDC3 RICTOR E2F7 CDC25A MPZL3 TOMM34 HID1 PGAP6 SOWAHB MMP1 ATL1 DNAH14 CXCL5 KCNMA1 UBR4 TLNRD1 WDR45B CMTM7 MN1 MARCKS TNFAIP3 ESRP2 MIER2 ENO2 GNG2 CNTNAP1 SYTL2 HSD17B12 RASSF2 DICER1 ZNF281 SPAG4 MASTL MERTK UPP1 PISD PPARG PTPRH MDFI PRTG MMP14 CMTM3 LACC1 SNRPA1 TOR4A IL18 ZDHHC18 ADCY1 ESRP1 TNNC2 HSF2BP HOXB3 IFT57 PMAIP1 ITGB3 EDN2 ZC3HAV1L PLEKHN1 CHMP4C TET3 LIMS1 TNFRSF10B RAB39A LHX1 AKNAD1 ITPRIPL2 MAL2 KIF1A TGFA SLC7A5 TRIB3 PLK3 RNF141 PLAUR FMNL2 CENPK SPRED3 ACOX2 BIRC3 ARID3B PPP1R3E FAM135A SGPP2 CD22 CORO2B ADAM8 RAPH1 TIMP2 SUN3 ZNF765 DNTTIP1 KATNAL1 C9orf72 PRODH ZC3HAV1 PLIN2 SLC66A1 MFSD2A FRMD8 BIK SEMA7A GCC2 P4HA1 IL33R SAV1 CACHD1 CXCL8 LAT2 STC2 STX3 ATP2B4 FOXD1 IRAK2 IFI27L1 SACS HEY1 WNT5B UQCC6 FEM1C FNIP1 TRIB1 RASA2 IBTK PHF7 MTAP GFPT1 DTNA SPAG1 SHANK3 DNAJC25 SOCS2 GJB2 IQCN ATF3 DOP1B MAP1B IQCB1 TRIM36 PRKCD RAD9B LIF TMEM158 CDC42EP3 CPEB1 LPAR1 ATAD1 PLAGL2 PDE4B TEP1 KCNN4 GAB2 PTPDC1 CAV2 G0S2 RAB38 PTGS2 HOXB8 SEC14L2 UBE2R2 PADI3 PHLDA1 NGEF SACK1B MXD1 PEX26 F13A1 VEGFA KDF1 UPK2 GPR3 CXCL1 SLC38A1 GRAMD2B SOX9 RPS6KA6 SLC12A2 FRMD6 BZW1 STK39 EPB41L5 CYSTM1 B3GNT3 PADI1 HERPUD2 ANKRD33B SLC20A1 SMC5 SPRYD3 KLRC3 MYEOV RNF217 EPB41L4B ATP12A RFK ZNF845 DSP SHH SORL1 HOXB2 ABCG2 TNFRSF11A JMJD1C GJB3 B3GALNT1 ENO3 VMO1 RASA1 NCS1 REXO1 SAMD8 PDGFB BNIP3 ARL8A ZNF850 VAMP3 DLX1 LIPG ELOVL7 CLDN1 GCLC CH25H LOC102724428 POPDC1 CALD1 R3HDM4 AK4 CYFIP2 MIA2 XDH JRK SLAIN1 CDS1 EGLN3 KLF10 ORAI3 RGMB SNX21 ZDHHC23 ANGPTL4 PLAU HOOK1 RAB11FIP2 KIFC2 GRB7 PLA2G4C TBC1D10A WDR4 QPCT AOX1 CLDN4 ZNF160
Column: elife-51373-supp2.xlsx-652_genes_up-regulated-List_of_652_genes_up-regulated_after_PHF19_KD
Caption: PHF19L resulted in upregulation of 652 genes and downregulation of 847 genes (Figure 5A, **Supplementary file 2**)  Summary table of RNAseq data: Lists of upregulated and downregulated genes detected in PHF19L knockdown as compared to control DU145 cells

Genes (816): FLVCR2 AMMECR1 UGP2 PIF1 CYB5R5 FAF1 SH3GL3 NPR1 VPS18 PPM1J BARHL2 UBE2D1 MAN1C1 KCNQ3 ATP1A3 ST3GAL3 PIK3R3 SYT12 WIPF2 PDE9A GPD2 GNAO1 PCSK1N TBC1D22A TOR2A TSPAN12 RASGEF1C C11orf86 ZSCAN5B ARHGEF17 EFNA3 DDOST CFLAR PTPRE NCOA2 ZNF594 HYCC1 IGFBP3 RNF135 ANP32A DAW1 DTD1 PRDM4 SUSD5 GLP2R PLEKHG4 COL8A2 PRAG1 KIF26B CAPN5 C1S LIAT1 SLC25A20 DTX4 HOMER2 EML3 NRCAM NR0B1 KCNF1 APCDD1 TXNDC11 C2orf72 HEXIM2 LMTK3 CREB3L2 POLR3D LRRC8D IL6 BLVRB LYSMD3 RHOBTB1 SELENON SNX8 BBS9 SUSD3 IQSEC1 EPB41L1 PDCD4 INIP TLR5 RARG ITGBL1 KCNC3 ZCCHC24 CALB2 MUC20 MID1 TMEM266 RETREG3 TKT MTRR POU6F1 FMN2 IGFBPL1 LRRC8A CCDC85C NRG1 HECW1 FGFRL1 RAMP1 PTPRU TACSTD2 ZFP90 KLHL22 PTPRS PSG1 CLMP TBXA2R SLC35E2B UNC5A DUSP16 PRSS12 CHCHD10 ZHX3 VOPP1 GDF11 CHML IL17RC SMARCD2 DGLUCY SLC39A8 SNAI1 CYP4F11 PARP14 KIAA0408 C11orf58 NCOA3 LACTB2 LIMK1 BPGM ABL1 COQ10A TEX36 SP4 PYCR1 ALDH6A1 TULP3 THEM6 NEURL1B SDK1 CSGALNACT1 SNX25 CBX1 RFLNA LRRFIP1 FOSB WDTC1 NAPSA C1QL1 DEPTOR SAC3D1 FBLN1 EPHB3 PLEKHM3 SH3RF1 FOXP4 SEL1L RAB3B LACTB EVI5L IMPDH2 ANKRD2 TAB1 TSPAN6 MSN COQ3 MR1 PRDX1 ATG2B PSTPIP2 DENND4C PHF20 CREBBP PAIP1 NKRF CUL1 SLC33A1 MIDN LGALS3BP USH1C OXA1L SMARCC1 CDCA3 TCTN3 NEK9 BTF3L4 ACSL5 COMMD9 LSM6 ZMIZ1 GMPR2 EVL FOXN3 LTBP3 PGAP4 FOS MRPL18 ANKRD1 SOX12 TMEM37 RNMT ADGRG6 RGS3 FAM50B ZDHHC9 VANGL2 IQGAP2 GPBP1L1 FAM171A2 MARK3 AGFG2 KIF20A CD24 STARD10 TLR3 MUC1 IFITM3 IFITM1 CDK18 ALAD GAS7 KRT4 YPEL3 CDC42EP4 CERK UPF2 CEBPD XPO6 AMFR CBL SLCO2A1 EDN1 GRK4 CCDC51 BICD1 ATOSA RND2 PTMS FIGN MAP7D3 SACK1A B4GAT1 KRT7 ZDHHC14 ADAMTS7 HPDL PLCB4 ELMO2 CYB5A NUDT11 BASP1 BICRAL C3orf18 ANXA8L1 RAB27A TIAM1 FBF1 CABLES1 PDE2A BTN3A1 EIF4EBP2 PCDHB5 MAOA DNAAF11 FTL NSMCE2 FGFR2 ZNF618 KIAA1191 GRPR NDNF TMEM63C ADARB1 FSTL3 RBMS3 GDPD5 TLK1 PPFIBP2 AATF SRGAP1 PIGS ZFP1 CPA4 PID1 BDH2 IFI35 MAP3K6 ZER1 TCF7 PPP1R3C PCSK7 CSRP2 GYG2 KRCC1 FAM78A CLN6 GPR153 HOXC10 SP140L ABAT GFPT2 EPN1 PRPF4 BACE1 GNG5 EXTL2 RGS9 JADE2 PPARA IGSF3 ZCCHC2 HOXC8 ENKD1 MYRF CRACD SPATA31H1 ABCA10 AKAP1 STK36 LRRN2 ASS1 UPK3B TNRC6C ENHO MAP4K4 ST6GAL1 LHFPL6 RFXAP PIMREG GADD45B SAE1 ZNF503 MYLK ZMYND10 ADGRL1 SLC43A2 PHF2 HMGN3 DRC4 FADS3 AHCYL1 ATXN1L NDRG2 RAPGEF2 CDHR1 MEIS1 HSPB1 LMBRD2 SLC71A1 CDK2AP2 CARD10 GGA1 RANBP10 SUOX SGK2 ATG3 SLC25A46 HMG20A PCLO ADGRG2 SLC44A1 TRAM1L1 TRIM44 MRPL16 SLC35D2 CPE TMEM117 CNNM3 ABCA1 FPGT SMARCE1 BFSP1 VWA1 SIPA1L2 LMAN2L FAM53B LZTS1 GNB1 NGF ETV7 DPY19L4 PBXIP1 STK10 CCDC80 PDIA4 COQ5 BMPR2 HEXIM1 HCFC2 GLIPR2 UXS1 EFNB3 IKZF2 C1RL EIF3K GNG7 LGSN AKR1C3 NUDCD3 CIPC LMO3 SLC25A24 HADH RPS28 NAT14 SYT7 PLGRKT PGPEP1 CYP24A1 ANXA8 SHPK COQ8B PLOD1 USP18 S100A9 MYO9B SUGCT CHD9 CDK4 KIZ MLLT1 WHRN CYB5R2 BCHE ETHE1 PIGN MRPL44 MXRA8 ILDR2 DIRAS1 NCOA7 STEAP3 THBD C7orf25 PIH1D1 INSIG1 ZNF181 PRX REEP6 CIRSR FOXO4 COG7 NR4A3 UBXN11 TRIM7 ABLIM2 OS9 NUDT2 BTN3A2 VSIR SEMA6C HMOX1 YPEL2 HLA-DRB5 SMPD1 KIF13A CHCHD6 TRAF5 CCDC92 OCRL WSCD1 SLC6A6 NUMA1 ZNF263 C3 OSBP TGFBI ZNF488 RCN3 PALM CNNM2 ANKRD9 CNIH3 GPAT3 MAVS CDKN2C CAT SORBS1 MRPL10 SH3PXD2B AHNAK2 MGLL ATP10D POC1A TMEM215 KIF15 CEP164 SNX29 GPRC5B FHDC1 SFXN3 LTBR FAM229B ZNF704 SERPING1 SOAT1 PCBP3 NNMT ST3GAL5 SPMIP4 SLC38A3 MGAT5 ALG14 APOLD1 MYO1G BLTP2 HIRIP3 METAP1D NFATC1 EOGT JAG2 GK NABP2 SRGAP3 HOXC13 AJM1 HINFP COMMD1 UBE2L6 C1R IFITM2 SLC22A31 IFI27 PRDX3 BEAN1 HDIP1 OGFR FAM32A TTC23 SPTLC1 CERS6 ACOT7 TRAM1 PHLDB2 STARD8 CYBRD1 SLC25A12 LZTR1 RPS29 ZSWIM6 ACER2 SMAD1 MARK4 CCNA2 OMA1 UBE2E1 DAPK1 RNF149 PHOSPHO1 GABRD CTHRC1 TFEB TTC5 EIF4G3 FAM217B PSG5 CGNL1 RPS6KA5 NES DLX4 ELP1 RPUSD4 PLXNB2 JPH1 MFF AASS TRIM16 MINDY1 SLC6A3 ZNF302 GHDC TMEM150C SH2B1 XYLB MIPEP NINJ1 GATA2 CFHR1 ANO4 BCAS3 GGCT NIPA1 RBM23 ABCA13 ARHGDIA FUNDC2 ICAM1 MSANTD2 RCCD1 HHIPL2 BRDT LYRM2 BCL3 ST6GALNAC3 WNT7B ZNF516 UQCRHL MSI2 TRIM14 PSG9 TRMU TMIE TUBB4A CORO2A FYCO1 TXNDC16 TNFRSF10C RNASEL ZMYND11 TEAD2 INPP5F IL27RA KAT2B USP6NL INTS3 JUNB TOB1 E2F1 SMOC1 CLPP NKX2-1 SERTAD1 NOTCH3 FBP1 NAA10 TMEM106C HDGFL2 PTPRF MECP2 R3HDM2 PDK2 PTCH1 OLFML2A PARP16 P2RY6 PRADC1 NFYA ENPEP ACTR10 GCNT3 CDA FAM241B RDH11 RAB11FIP1 CEMIP2 TGFB3 ADAM12 ID2 GAL3ST1 DECR1 BAHCC1 ALPK1 ENPP2 NFE2 FRMPD1 CD151 NFATC4 LRRC61 NHERF2 GHR MFHAS1 LY6E TBC1D16 CFDP1 WWC3 UBAP2 TRANK1 CADPS2 ACTC1 RRAGD SYT13 SPINK2 PPP1R16B IRF9 PTGFRN NFIX FBLN5 SWI5 SUN2 DYSF KIF5B CD68 AGPAT3 PRCP LMO7 CBX7 EXOC6B ELFN2 PHYHIP LRP11 TSPAN2 MMP15 CTIF KLF13 TLE2 GPATCH4 TTYH2 DUSP1 DMBT1 STON2 CALCOCO1 PNRC1 VWA5A DAGLB ENTPD5 PITPNM2 SLC25A42 RASL10B CLCN7 TRUB2 ARMH4 CHST6 TAF12 SEC23A ATP2A3 BBS4 BTN3A3 RHOV DUSP9 ALDH5A1 ALPP ABCC1 AP4E1 SP110 ARL14EPL PCDHB14 MEX3A RPL26L1 PHACTR4 IER5L ATG12 SSBP3 PLCD1 CCDC163 AGBL5 UBE2Q2 FLT3LG TXNRD1 SERPINB1 KLB SLC35F6 RHOU SYT3 DRAM1 LAMP3 MLLT6 EIF4B PLEKHA4 INTS14 B9D2 ZSCAN30 PCDHB2 GGT5 PBX1 RIMS4 ADGRG1 KATNB1 CYB5R1 GBP2 PTPA ID1 TMTC2 ESRRA DDX39A SOCS3 SEMA6B CCBE1 HMG20B DENND4A MATN2 ST6GALNAC2 ZNRF1 ARL6IP4 DTX2 BAG1 MTA2 NMNAT3 DSC3 CDKN2B F3 DCBLD2 CXXC1 SLC1A1 SLFN12 NOAZFP SLC30A1 PREX1 EEA1 KCNH1 EGR1 ADAM21 CSPG4 OGFRL1 SLC29A3 TBC1D2 CRTC1 RUNX3 BCAM ELMOD1 AARS1 PLEKHA7 ZP3 EHD2 PCDHB13 FBLN7 SLC44A2 MPP7 MYO18A UNC93B1 SURF2 BOD1 AKR1C1 CCDC40 MX2 RABL6 MRPS10
Column: elife-51373-supp2.xlsx-847_genes_down-regulated-List_of_847_genes_down-regulated_after_PHF19_KD

Genes (830): ITGB8 MLXIPL INS-IGF2 CH25H KCNK12 LTK HUNK BCL11B KCNN1 RBP4 C1QTNF2 GSC ZBTB7C CFAP77 EN2 C17orf58 SLC15A1 BARX1 ISL2 FGF11 MMP28 PHACTR1 LMX1B GALNT3 LHX4 VWA2 TMPRSS2 DOCK1 SLC16A12 NTN4 IHH EMILIN2 PIP5K1B SOX18 HMCN2 TDRD10 NIM1K CXCR4 SLC26A5 OPRD1 FSTL4 TMEM229A OTX1 ANK3 SATB1 INHBB KLK10 VWA5B2 DPYD PTPN21 KCNH2 DBX1 ADAMTS6 FLRT2 DACT1 CHRNA3 FOXB2 ARID3C PARM1 PAX7 RCC2 CYP26B1 AMN OTX2 MBD1 RGS6 PCBP3 CFAP65 ADCYAP1 PRELID3A DRAXIN HEY1 CXCL14 ZNF519 MAPK4 KCNQ2 PAX9 CITED1 CABP7 STK3 EGLN3 FGF8 STUM COL4A2 NFE2L3 CLIC6 COMMD3-BMI1 CCNA1 RSPO1 CBX4 ARHGEF40 COXFA4L2 CYP26A1 HAP1 KLK4 NRP2 APC2 GJB2 NR2F1 NKX2-3 LRP2 BAALC LGR5 CXXC5 FOXL2NB TBC1D16 VGLL2 KALRN RGMA CEACAM21 CDS1 KCNK13 PLCH1 EPB41L4A CDC42EP5 RSRC1 BEGAIN GADL1 BSX PERP ALKAL1 ATP8A1 ANO2 OVOL2 ABHD12B FLT3 OTOP3 SLC34A2 BMPR1B NOTO GJC3 MEIS3 FGF18 SOX5 ZIC5 SLC40A1 TJP1 SBSPON PROKR1 PSD2 PLAC9 IGF2 INSYN1 FST FAM120B SIM2 PRUNE2 SEMA5B HMCN1 PVALB PALM2AKAP2 LHX6 SSBP2 PLXNA4 SCRT1 PRKG1 GJB6 LEF1 MSX1 FOXF1 GRB10 DGKG DNAH10 CYP19A1 ADCY8 TEX22 CALD1 C2CD4A FSCN2 GJA3 CACNB4 CFAP53 BCL2 KANSL1L SCN3B PRDM12 RUNX1 NDRG2 FOXF2 PELO ACHE PPM1N S1PR1 CUX2 ADAMTS8 CDH23 NEDD9 SLC6A20 DERL1 COL24A1 RIPOR2 MAT2B AMPH ATP2C2 C21orf91 NDNF WFDC2 LRRC10B LOX IGFBP5 VAX1 GPR137B GUCY1A2 SLC35D3 SELENOV ANO1 TMEM255B FAM47E KANK4 OSBPL1A FBXL16 MAN1C1 ID4 ZFPM1 DCAF5 KCTD16 TRANK1 SHISAL2B NEUROG2 SYNE1 SSTR2 PDZD2 PHOX2B CA4 MBNL3 ATL1 CNR1 KLHL35 ITIH5 CCDC39 OPRL1 SRP68 BTNL9 TMED3 METAP1D OLIG2 NBPF20 HRK CR2 VCAN ZNF800 FAM13C FBLN5 FOXE1 DSP FLT4 NKX2-2 PTPRU RASL10A COL9A3 DUSP15 SOX9 UNC5B TRIB2 SYNDIG1L TLX2 MNX1 SEMA6C ADAMTS16 PGBD5 ZDHHC22 NAV2 ATP6V0A2 HIC1 CHD5 ADAMTS12 POU4F1 EGFLAM RORA TLL2 IQSEC2 CASQ1 APCDD1 ARHGEF7 CCNP PRDM1 IL20RA MKX FGF9 BCAT1 TCHH EDIL3 GBX1 PAX6 CCDC85A ENDOV OSR2 CDKL3 GATA6 CCND2 BLACAT1 DUSP4 ABR ZFHX4 TMEM74 SRD5A2 H3C11 MAD2L2 INSM2 GALR2 FOXA2 GATA3 LBH BNC2 SCNN1G RFLNA SHH PTPRN2 OLIG3 CDK6 HES3 SOX7 GRIK5 WDR86 EFNB2 TMEM59L LGR6 PLAGL1 CHCHD7 CYP26C1 MECOM RAD17 PKNOX2 ESM1 UNCX EDARADD WNT3A MARCHF9 FOXP1 NTNG2 LHX2 ZNF503 PDE4D TCF7L2 FAM47E-STBD1 NPTX1 KCNIP1 KIF26A ABCD3 EBF1 RBM20 LMOD1 B4GALNT2 HTR1F ESRRG SYK MYO5B YPEL4 DUSP6 CHRD ERBB4 MCF2L2 CNPY1 GFI1 MARCKS HIVEP1 PROX1 CDC50B DGKI ROBO3 BAMBI MAP6 MLPH ZIC2 CECR2 FDXR IL7 FBN3 NRXN2 SMTNL2 KCNQ3 DLX3 RNF213 PTK7 NFIL3 PRR5L CYP24A1 PAX5 ARHGAP9 SMIM24 CACNA1B CLIC5 EGR2 WNT6 PPARGC1A FOXQ1 LHX3 EFHD1 AMOTL1 ICOSLG FOXB1 HAND1 GAB2 CATSPERZ SBF2 CHRNA7 CLDN10 CFAP46 SRCIN1 COL15A1 PAX4 FZD8 PROM1 PLA2G7 SHC3 TC2N RIPK4 SLC30A3 SLFN11 LRRC71 FOXN4 ADGRV1 RGCC GRID1 GNAO1 ATP6V1C2 WNT16 KCNJ2 DNER CACNA2D1 ONECUT2 HPGD H4C13 BARHL1 EBF2 TUBB2B DTX4 KCNK4 PAX2 ZACN COL4A1 HMX1 MLLT6 ADRA1A SHOX2 DCDC2 FNDC1 LINGO1 MYO6 POU3F2 PLXNA2 LMO2 PTH1R RASSF10 FUS NDUFB8 NGFR ZEB2 MARVELD2 GRK5 NEFL DUOXA2 UBASH3A TENM2 DPF3 RSPO3 DHH HCN4 RUNX1T1 LGI3 PRKAG2 PGR KDM4B EMX2 SKOR1 TSHZ1 RTKN2 STXBP5L MMP25 LMO1 TEKT3 OLIG1 PCDH1 ARMH4 FXYD6-FXYD2 AGAP2 INSYN2A CRHR1 GATA4 SESN3 NOTCH1 ADAMTS9 NEUROD2 IGF2BP1 EPAS1 GLI3 JHY PGCKA1 SLC1A3 SNAI3 CREB5 RASGEF1B BHLHE41 PKIB LRP1B RNF39 BSPRY BMP4 MAL2 COMP MAGI2 GXYLT2 GDF7 IGF1R AARS2 TNXB SV2B JSRP1 PRDM6 SOX21 CDK5R2 CHST8 SCIN MAP7 SYPL2 FRMD4A PBX1 AMH HPSE2 VSX1 MYB ACOXL RTN4RL2 KCTD1 PELI2 ULBP2 FXYD6 MAFA DUOX2 TSPEAR NEUROD1 DOC2B POMC DPYSL5 GPHN FOXP2 THBS4 TRIM31 HOXD12 HEY2 ZBTB16 PRDM13 LBX1 MATK GSX2 PDGFA COLEC12 TBX1 EYA1 GATA5 RPH3A CTXND1 NID2 NKX1-2 TMEM255A GJA1 TRIM36 GRM8 FOXI3 TACC2 IGDCC3 RAB3C SIDT1 ALX1 GRHL2 LRP4 KIF1A MEF2C TMEM178A PTH2 NPNT FAM20A MACF1 CHST2 SLC30A2 LAD1 ABO PRR15 KCNJ4 FEZF2 SNCAIP PCSK9 CRTAC1 GSPT2 EMX1 DLX1 TGFBR3L LDLRAD4 SORCS2 SLC8A3 ATF3 NPAS3 THRB STMND1 RFX6 LHX9 MYOCD SLC6A4 BMP6 MAK ESRP1 IRX4 EGR3 ALX4 HOMER1 ENTREP2 SVEP1 SV2C SLC9A3 NPL LZTS3 RHBDL3 NCKAP5 COL8A1 LINC02210-CRHR1 HS3ST6 PTPN3 SP6 TEKT1 KLF7 IL17D WIF1 XKR5 JAM2 CDH22 KCNMB4 NPR1 PHF21B BNC1 YBEY BCL11A DLL4 TTLL9 GSE1 IRX5 ONECUT3 FGFR3 WTIP CBX2 ALK THPO GGTA1 NFATC2 FRMPD1 BMI1 CRABP1 SLC22A31 COL19A1 ZNF704 SLC1A2 PROK2 ILDR2 ADM RNF182 SLC6A3 HOXB8 ZNF831 SLAIN1 C3orf70 PRRT4 MYH11 ISLR2 TXNIP GNA14 IGFBP3 RETREG1 NOTUM MMAB IGF2BP3 SAMD11 JAG1 ST6GALNAC2 DLL1 PLAG1 SYT2 SLC7A2 ASCL4 PITX2 SRRM3 SUN1 LKAAEAR1 SOX2 IGSF11 HOXD11 SDK2 TTC9B ST14 DAB2 NAT16 MTUS1 SHC4 FOXL2 HES2 ANKRD11 HTR7 MCTP1 FGFR2 TTLL11 RNF128 GLI4 ALOX5 TMOD1 MSX2 ST8SIA4 GRIN2D NRN1 ADGRA1 EYA4 IRX3 EPOP MYO10 SLC25A48 RTN4RL1 NTSR1 COL2A1 EFNA3 NDRG4 SMPD3 ANKRD60 NEUROG3 NKD1 EGR4 MAEL FAM151B PEX5L IKZF3 ITGA1 TBX2 HOXD13 CCK CCDC177 CRLF1 RAD51B ACADL NEIL1 RTN1 CELF4 TMEM178B MT1A MCC CCDC40 ESR1 NOL4 SLC26A4 AAMDC FOXC1 PTGR3 SULF2 SHE CABP1 DRC5 ESRRB ZNF423 NREP TMEFF2 NRG3 RTN2 TBR1 XKR6 CDC20B PAPPA IRF8 NELL2 SP8 OTP HELT GJD2 VSNL1 NR3C2 RUNX2 GRIN2C RSF1 BACH2 RAD21L1 TRH ABCA13 SNTB1 PDGFRA OVOL1 NLGN1 BMP2 NBPF10 HNF4G CIITA ISM1 NSG1 DNAJC22 PPP2R2C RAP1GAP SNAPC2 FAM131B PDE3A GRM4 WNT7A CBX8 FRMD4B SHISA3 RAB37 C11orf96 RARB LRRIQ4 LYPD1 CLVS1 RELN DGCR8 MAN1A1 PTPRZ1 WNT1 SUSD4 LHX5 BARX2 ARX CACNG4 HS6ST3 CACNG2 CACNA1G CAMK2B C2CD4C RIC3 NPAS1 GMDS GABBR2 SCUBE3 LPL HAS2 LIPG FSTL1 NKX2-5 BICDL2 MAML3
Column: elife-51373-supp1.xlsx-PHF19_targets-List_of_1010_genes_marked_by_PHF19_ChIPseq
Caption: (peaks, P value < 0.05 and FDR < 0.2), corresponding to 1010 target genes (**Supplementary file 1**)  Summary table of ChIP-seq data for all ChIPs performed in this study: ChIP-seq peaks and target genes

Genes (465): NEUROG1 FEV CDX2 FAM131B ARX PELI2 FGF3 LTK NKX2-1 WNT7A HECW1 GDNF HCN4 PAX2 COL4A1 BMPR1B DBX1 LGR5 AMN RTN1 TTC9B OVOL2 OPRD1 ISLR2 CBX8 AGAP2 SDK2 TMPRSS2 SLC7A10 LDLRAD4 SHC3 NEUROD2 BARX1 RTN4RL2 SVEP1 WNT6 FOXB2 WNT1 NKX2-2 IGF2BP3 STUM CNPY1 CNTFR WRAP73 CACNA2D3 TMOD1 TUBB2B EPHA8 BEGAIN OLIG3 DSP CRLF1 NKAIN1 ADGRA1 ZBTB7C NSG1 LBH CHD5 ILDR2 RIPK4 OLIG1 GRIN2C IHH PRDM12 MAN1A1 RASGRP2 KCNJ4 GBX1 FAM20A TP73 ALKAL2 GRM4 FOXB1 INSM1 PCBP3 FOXL2NB PVALB VSNL1 NKX2-3 SLC30A3 WNT3A C2CD4C LRP4 NOL4 JPH3 PRKG1 SOX7 KIF1A OVOL1 INSYN1 IGF1R FGFR3 LRRC26 LMO1 CPZ ARHGEF7 KANK3 KCNQ3 LPL NPNT MMP25 FOXN4 IRX5 STXBP5L CDK5R2 ATF3 LHX5 HAND1 LINGO3 TCHH LRP2 GALR2 NOTO GATA5 SNCAIP COL15A1 FGF8 CTXND1 ITGB8 FOXI3 ICOSLG PTPRN2 NTNG2 PRDM6 RFX6 CDK6 DRGX CRYBA2 CITED1 HES3 SLC15A1 PDE4D PROK2 MAD2L2 FOXP2 EGR3 LHX2 FEZF2 IGF2 ESRRB CEACAM21 DGKI LEF1 GJB6 DLX3 BNC2 FNDC1 SLC7A2 ATP6V0A2 CDH23 FOXL2 BSX GRIK5 RAI2 BMP7 TSPEAR DNER COL8A1 KCNK13 PCDH1 JSRP1 ABO MEIS3 CXXC5 FOXA2 ATP6V1C2 ALKAL1 LAD1 PAX7 FSTL4 C2CD4A CXCL14 RHBDL3 PRR35 GNA14 ISM1 BCL11B RFLNA NRN1 CAMK2N2 GDF7 SLC25A48 CABP7 ADAMTS12 MSX1 ZDHHC22 C3orf70 KIF26A FST TBX1 SKOR1 COMP FAM120B JAM2 SIDT1 GCGR KCTD1 ADAMTS8 FOXF1 SLC35D3 INSM2 CRHR1 CRTAC1 GRHL2 CDH22 PGR PBX1 ADGRV1 PDE4DIP PGBD5 TINCR ANK3 SOX21 TDRD10 ACOXL SCGB3A1 SHH SATB1 FGF9 IQSEC2 LHX4 MYO10 TENM2 MECOM SCARF2 MAFA NEUROG2 VWA5B2 TJP1 DUSP4 EMX2 SAMD11 SRP68 SEMA5B NPTX1 CRABP1 GABBR2 RSPO1 RARB ALK NLGN1 APC2 CAMK2B NOTUM UNC5B TMEM151B EBF1 PHF21B RTN4RL1 FLRT2 MAPK4 EN2 FRMD4B GGTA1 MAP7 ZACN HRK SYT2 CABP1 HEY1 AKAP6 SV2C TMEM181 UNCX INS-IGF2 SLC6A4 HRH3 RSPO3 HTRA3 PPP2R2C RFX4 LBX1 CHRNA3 CIITA ATL1 EFNA3 NFATC2 PLXNA4 KCNN1 LRRC4B CHST8 LHX6 PHACTR1 DNAJC22 INHBB BICDL2 LYPD1 PAX6 NPAS3 KCNQ2 ZNF423 CHRD DPF3 COL4A2 PIP5K1B ST14 MACROD1 CLIC5 PDGFA NIM1K IRF8 APCDD1 HIC1 HMCN1 MAP6 EGR4 DPYSL5 LINC02210-CRHR1 IDUA DLGAP4 GNAO1 VGLL2 CCNP FBXL16 DOC2B TRH EBF2 CECR2 IGF2BP1 SLC9A3 IRX3 NAT16 THBS4 COL9A3 MDGA2 SHISA8 ECE2 PAX5 NR3C2 ONECUT2 BMP6 SP8 LHX3 HS6ST3 PLXNC1 PAPPA DNAH10 MKX FDXR EYA4 ALOX5 CACNA2D1 SCRT1 HOXD13 NBPF20 PTPRZ1 SOX18 MNX1 KCTD16 SSTR2 GSC TMEM59L GRIN1 GLI3 TMEM178B DLL1 HPSE2 CADM3 TIPE3 LMX1B FLT3 CBX4 THPO IGFBP3 RNF39 FSCN2 KCNK12 SLC40A1 ANO1 CACNA1G TMEM178A IGDCC3 COLEC12 IKZF3 SLFN11 ONECUT3 GFRA2 PPARGC1A CNR1 ABR BARHL1 CCDC85A OSBPL1A PTPRU SRD5A2 SLC26A4 FOXC1 SLC30A2 COL2A1 SLC1A3 PKNOX2 EMILIN2 DRAXIN ESR1 LINGO1 S1PR1 TLX2 CYP24A1 SOX2 WTIP SLC8A3 MAEL ALX4 C11orf96 PCSK9 GATA3 CACNG4 NBPF9 BLACAT1 SHE SYK BHLHE41 SOX5 ANO2 PSD2 SYT6 KLHL35 DACT1 BCL11A MYOCD EMX1 ENTREP2 FBN3 PRDM13 MYO5B ZFHX4 RUNX1T1 HEY2 FOXF2 CCND2 RALGAPA1 MLLT6 GRID1 TC2N GFI1 WDR86 GATA4 FOXQ1 HS3ST6 NGFR DHH VENTX IL20RA ACHE AMH ESRP1 CUX2 TRIM36 ZBTB16 RORA NKX1-2 NEUROG3 DLX1 TTLL9 CBFA2T3 DUSP15 NELL2 KLK10 MAL2 FLT4 KANK4 CYP26B1 BMP4 SLC1A2 ARID3C
Column: elife-51373-supp1.xlsx-EZH2_targets_shCTR-List_of_561_genes_marked_by_EZH2_ChIPseq_in_control_conditions_shCTR

Paper: PMC7064337 (part 1 of 3)
